Paper: PMC3757051
Gene lists read by software from the paper's tables and supplementary files (Rummagene). Names were converted to human gene symbols, whatever the organism studied; row order is not kept.

Column: pgen.1003695.s004.xlsx-Supp_Table_2-Unnamed_1
Caption: Methods. While we found variants in several telomere maintenance and DNA damage repair genes (**Table S3**)  Variants in telomere- and DDR-related genes and autosomal recessive variants found by whole exome sequencing.(XLSX)  Click here for additional data file
Genes (9): CNOT12, DDX11, MSH3, NEIL1, PALB2, RAD51D, RTEL1, TERF2, USP29
